Source: Rummagene, which extracts columns of genes from supplementary tables. Genes are given as human symbols even where the study used another organism, and not in the table's order.

Genes (18): ABCB11, BAAT, CYP27A1, CYP7A1, CYP7B1, CYP8B1, ELOVL6, FABP4, FGF19, FGFR4, LPL, NR0B2, NR1H4, PNPLA2, SCD, SLC10A1, SLC10A2, VDR
Column: 40104_2025_1280_MOESM2_ESM.docx-1-Gene

Paper: PMC12574242
